Paper: PMC9995137
Gene lists read by software from the paper's tables and supplementary files (Rummagene). Names were converted to human gene symbols, whatever the organism studied; row order is not kept.

Column: v1.xml-Table_2-Proximal_genes
Genes (16): ABHD16B, ADAMTS8, APOE, CDKN1A, CHRNA3, CRISPLD2, CTAGE1, DAB2IP, ERG, IL6R, LDLR, LIPA, LPA, MEPE, PCSK9, SMYD2
